Gene lists read by software from the paper's tables and supplementary files (Rummagene). Names were converted to human gene symbols, whatever the organism studied; row order is not kept.

Genes (1133): ABCF2, ABCG4, ABCG8, ACAP3, ACAT2, ACHE, ACLY, ACSF3, ACTB, ACTN2, ACVR1C, ACYP2, ADAM22, ADAMTS16, ADAMTS3, ADAMTSL1, ADCY2, ADCY8, ADCYAP1R1, ADGRL3, AFDN, AFF1, AFF2, AFG2B, AGAP1, AGRN, AHR, AJAP1, AK4, AKAIN1, AKAP17A, AKAP7, AKNAD1, AKT2, AKT3, ALDH1A2, ALDOC, AMBRA1, AMOT, ANKIB1, ANKRD30B, ANKRD36C, ANO3, ANXA6, AP1G2, AP4M1, APBA3, APC, AQP4, ARAP1, ARFGEF3, ARHGAP11A, ARHGAP12, ARHGAP21, ARHGAP24, ARHGAP6, ARHGDIB, ARHGEF1, ARHGEF10L, ARHGEF4, ARHGEF6, ARID5B, ARL16, ARL6IP4, ARMC3, ARMC5, ARPC5L, ARPP21, ARRDC1, ART3, ASF1A, ASIC2, ASPM, ASS1, ASTN2, ATAD1, ATAD2, ATG7, ATOSA, ATP10B, ATP10D, ATP6V1E2, ATP6V1G2, ATXN2L, AURKA, AURKB, AUTS2, B3GALT1, B3GALT5, B4GALNT3, BAIAP3, BANP, BBOX1, BCL2L11, BEND5, BICDL1, BIRC5, BLM, BLTP2, BMF, BMP2, BORCS5, BPTF, BRCA1, BRINP3, BTF3L4, C11orf87, C11orf97, C12orf43, C14orf132, C1QL3, C1orf115, C2CD5, C4A, C6orf52, C8orf44-SGK3, CA10, CABLES2, CACNA1C, CACNA1G, CACNA1I, CACNA2D1, CACNA2D2, CACNA2D3, CALCRL, CALY, CAMK1, CAMK2B, CAMK2N2, CARD10, CARD16, CARMIL3, CATSPERG, CBLN2, CBLN4, CBS, CBX3, CCDC122, CCDC137, CCDC138, CCDC144A, CCDC191, CCDC28A, CCDC28B, CCDC74A, CCDC78, CCDC82, CCDC85A, CCDC93, CCER2, CCK, CCKBR, CCNA1, CCNA2, CCNB1, CCS, CCT6A, CD247, CDCA3, CDCA5, CDCA7L, CDH10, CDH23, CDH8, CDHR3, CDK19, CDK5R2, CDK6, CDKN2C, CDYL2, CEBPB, CECR2, CELF6, CEND1, CENPC, CEP126, CEP85L, CEP95, CERK, CERS6, CFAP157, CFAP52, CFAP74, CHD5, CHMP1B, CHN2, CHRD, CHRM3, CHRNA2, CHST8, CHSY3, CIAO2A, CIITA, CIMAP3, CIT, CLASP1, CLSPN, CLU, CLVS1, CNGB1, CNKSR3, CNR1, CNTN1, CNTN3, CNTN4, CNTNAP2, CNTNAP5, COBL, COL11A1, COL25A1, COL9A3, COMMD2, COQ2, CORO1A, CORO1C, CORO2A, CPNE6, CPNE9, CPT1A, CRH, CRHR1, CSDC2, CSMD1, CSMD3, CSTF2T, CTC1, CTNNBL1, CTSV, CTTNBP2, CUEDC2, CUL7, CUTA, CUX2, CWC25, CX3CL1, CXXC4, CYP26B1, CYP27A1, CYREN, CYTH1, DAAM1, DAP, DAPK2, DAW1, DBN1, DDX21, DENND5B, DEXI, DGKA, DGKE, DGKG, DHRS3, DHRSX, DHX36, DIPK1B, DIRAS3, DIS3L, DISC1, DLC1, DLG2, DLGAP2, DLGAP5, DNAAF1, DNAH10, DNAH11, DNAH14, DNAH9, DNAJC12, DNAJC4, DNM2, DNMT1, DOCK10, DOCK9, DOK6, DPF2, DPF3, DPP10, DPYSL4, DRD1, DRG2, DRP2, DSTN, DUSP10, DUT, DYNC2I1, DYNLRB1, DYNLT5, DZIP1, E2F1, EAF2, ECE2, ECEL1, ECHDC2, ECT2, EEF2KMT, EFHC1, EFNA5, EGR3, EHBP1L1, EIF1B, EIF2B5, EIF4E3, ELAPOR2, ELFN1, ELL2, ELMO1, EML6, ENTPD4, ENTREP2, EPB41L2, EPB41L4A, EPB41L4B, EPC1, EPC2, EPHA3, EPHA4, EPHA8, EPHB1, ERCC2, ERICH1, ERICH3, ERO1B, ESRRG, ESS2, ESYT2, ETV1, ETV5, ETV6, EXOC7, EYA4, EZH2, F11R, FADS3, FAHD1, FAIM2, FAM111A, FAM135B, FAM13A, FAM161B, FAM227A, FAM3A, FAM43A, FAM78B, FANCI, FANK1, FBXO27, FBXO28, FBXO32, FBXO46, FDFT1, FEN1, FGD3, FGF12, FGF14, FGF5, FHAD1, FIGN, FIMP1, FLRT3, FLYWCH2, FOSL2, FOXJ1, FOXM1, FOXP2, FOXP4, FRAT1, FRMD5, FRMPD4, FRY, FRYL, FSIP1, FSIP2, FSTL5, FTSJ1, GAB1, GABBR1, GABRA2, GABRA3, GABRA4, GABRA5, GABRB1, GABRB2, GABRB3, GABRE, GABRG3, GADD45G, GADL1, GALNS, GALNT12, GALNT13, GALNT2, GALNT7, GARNL3, GCNA, GGA1, GLB1L2, GLIS3, GLT8D2, GMNN, GNAO1, GNAZ, GNG12, GNG4, GNPAT, GNPDA1, GOLT1A, GPR137C, GPR158, GPR162, GPR176, GPRIN2, GPSM2, GRAMD1B, GREM2, GRHL1, GRHL3, GRIA1, GRIA3, GRIA4, GRIN2A, GRM1, GRM5, GRM7, GSG1L, GTF2F2, GTF2H1, GUCY1A1, GUCY1B1, H2AX, HACD3, HAPLN1, HAS3, HAUS8, HDX, HEPACAM, HEPN1, HERC3, HERC5, HES5, HEY1, HIF1A, HIVEP2, HKDC1, HMBS, HMG20B, HMGB2, HMGCS1, HMGXB3, HMOX2, HS3ST1, HSD17B11, HSPA2, HSPB8, HTR1A, HTR2A, HTR2C, HTR6, HUWE1, IDH1, IDI1, IFIT3, IFT43, IGFBP6, IGSF1, IL13RA2, IL1RAPL2, IMMP2L, INCENP, IRAK3, IRF2BP1, IRS2, ISYNA1, ITGA3, ITGB3, ITGB8, ITGBL1, ITM2A, ITPR2, ITPRIP, JADE1, JAK1, JMJD1C, KALRN, KAZN, KBTBD12, KCNAB1, KCNC2, KCNC4, KCNF1, KCNG1, KCNIP1, KCNK1, KCNK9, KCNMA1, KCNN2, KCNN3, KCNQ5, KCNV1, KCTD16, KCTD9, KDM3A, KIAA0319, KIAA1755, KIDINS220, KIF15, KIF17, KIF22, KIRREL1, KLF12, KLF5, KLF9, KLHL17, KLHL29, KLHL4, KLHL5, KRT31, KSR2, L3MBTL4, LAMA5, LARP1B, LCORL, LGALS8, LHFPL6, LHX6, LIMD1, LITAF, LMO3, LMO4, LMO7, LRFN5, LRIG1, LRP1B, LRRC4C, LRRC75B, LRRC9, LRRIQ1, LRRIQ3, LRRN3, LRRTM1, LSAMP, LSS, LYG1, MACROD2, MAF, MAN2A1, MAP2K5, MAP3K5, MAP4, MAP7, MAPK10, MARCO, MARK1, MARK4, MASP1, MASP2, MAST4, MATCAP2, MB21D2, MBD5, MBNL1, MCM3AP, MED12L, MEGF6, MEIS1, MEIS2, MEPE, MESP1, METAP1, METRN, MGARP, MGAT5, MIA3, MICAL2, MICOS10, MICU1, MIER2, MINDY3, MKI67, MLF1, MLLT3, MME, MNT, MORN5, MPPED1, MPRIP, MPZL1, MROH6, MROH8, MRPS31, MSMO1, MSRA, MSTN, MT-CO1, MT-CO2, MT-CO3, MT-ND1, MT-ND4, MT-ND5, MT-ND6, MTCH2, MTCL1, MTRFR, MUC1, MXD3, MYBL1, MYLIP, MYO16, MYO5B, MYRIP, MYT1, N4BP2L1, NAA15, NAA30, NAALAD2, NANOS3, NAPEPLD, NAPRT, NAPSA, NAV3, NBEAL1, NCOA1, NCOR2, NDP, NDRG3, NDST3, NDUFA10, NDUFA9, NEBL, NECAB1, NECAB2, NEGR1, NEK10, NEK11, NEMP2, NETO1, NEURL1, NEURL4, NEUROD6, NFE2L2, NFIX, NFYA, NHLH2, NHSL1, NIPA1, NKAIN2, NLGN1, NLGN4X, NMD3, NMU, NOMO1, NOS1AP, NOVA1, NPAS3, NPIPA7, NPM2, NPNT, NPR3, NPY1R, NPY2R, NR2F2, NR4A3, NRCAM, NRG1, NRIP3, NRM, NRXN1, NSD3, NSDHL, NSMF, NTNG2, NTRK2, NTRK3, NUB1, NUDT19, NUDT22, NUMA1, NUP93, NUSAP1, NXF1, OLFM3, OPCML, OSBPL10, OSBPL1A, OSTC, OSTN, OTOF, OXLD1, OXR1, PABPC1L2B, PACRG, PACS2, PAK4, PAM, PANK1, PAPPA2, PAXBP1, PCCA, PCDH10, PCDH11X, PCDH11Y, PCDH17, PCDH8, PCDH9, PCDHGB2, PCED1A, PCSK2, PDE1A, PDE2A, PDE3A, PDE8B, PDIA5, PDK2, PDS5A, PDZD8, PDZRN4, PEG3, PENK, PET100, PGBD5, PHAF1, PHF14, PHF20L1, PHYHIP, PID1, PIGF, PIK3CB, PIK3R1, PIM2, PIMREG, PIN4, PITPNC1, PJA2, PKD2, PKNOX2, PLA2G4C, PLCB4, PLCE1, PLCH2, PLCXD3, PLD1, PLEKHA7, PLEKHG1, PLK1, PLK2, PLPP7, PLXDC2, PLXNA1, PLXNA4, PLXNB1, PNKD, PNPLA4, POLA1, POLL, POLQ, POM121, POMGNT1, POPDC3, POU2F2, POU3F1, POU3F2, PPAT, PPEF1, PPFIA4, PPFIBP1, PPP1R14C, PPP4R4, PRB2, PRC1, PRIM1, PRKAB2, PRKAR1B, PRKCE, PRMT8, PRPF31, PRPF40A, PRPS2, PRSS12, PRTG, PSD2, PSMF1, PSMG4, PSTPIP2, PTCHD1, PTCHD4, PTDSS1, PTGDR2, PTGDS, PTGR2, PTH2R, PTK2B, PTK6, PTMS, PTPN2, PTPN5, PVRIG, PYCR2, R3HDM1, RAB24, RAB27B, RAB39A, RABL2A, RACGAP1, RAP1B, RAP2B, RARS2, RASA4B, RASGRF1, RASGRP1, RASSF4, RAVER2, RBFOX3, RBM15, RBM24, RBM39, RBM5, RBM6, RBM7, RC3H1, RCAN1, RCAN3, REPS2, RER1, REXO1, RFTN2, RGS1, RGS4, RGS8, RHCG, RHOBTB1, RHOF, RHOQ, RHPN1, RIMBP2, RIMS2, RMI1, RNASEL, RNF103, RNF138, RNF152, RNF182, RNF19A, RNF43, ROBO3, ROGDI, RORA, RPH3A, RPL30, RPP25, RPRM, RPSA, RRAS2, RRM1, RSPH1, RSPO3, RUNX1T1, RWDD3, RXFP1, RYR1, RYR2, SACK1D, SACS, SAMD5, SAPCD2, SASH1, SATB2, SBNO1, SC5D, SCD5, SCG2, SCN3A, SCPEP1, SCUBE3, SEMA3C, SEMA4G, SEMA7A, SEPHS2, SERPINI1, SETD5, SETD7, SF3B1, SFXN3, SGCB, SGCE, SGK3, SH2D5, SH3BP2, SH3GL2, SH3GL3, SH3RF1, SH3YL1, SHPRH, SHROOM2, SHROOM4, SINHCAF, SIPA1L1, SIPA1L2, SIVA1, SKIC2, SKIDA1, SLC12A5, SLC18A2, SLC22A15, SLC25A11, SLC25A18, SLC25A29, SLC25A39, SLC25A45, SLC26A9, SLC30A3, SLC35G1, SLC38A10, SLC40A1, SLC47A2, SLC5A2, SLC6A13, SLC6A15, SLC6A17, SLC6A20, SLC6A7, SLC8A1, SLC9A2, SLCO4C1, SLF1, SLIT2, SLIT3, SLITRK3, SLITRK5, SLK, SLN, SMARCA2, SMARCD3, SMC4, SMIM11, SMN2, SNAI2, SNAI3, SNCAIP, SNCB, SNRNP35, SNX10, SNX21, SORBS2, SORCS1, SORCS3, SORL1, SOX1, SOX4, SOX5, SP9, SPAG5, SPAG6, SPAG9, SPATA2, SPDL1, SPECC1, SPIDR, SPINT2, SPOCK2, SPOCK3, SPON1, SPPL2B, SQLE, SRP14, SRSF10, SRSF7, SRSF9, SSBP2, ST18, ST3GAL5, ST3GAL6, STAG3, STARD10, STIM2, STK17B, STMN1, STON1, STON1-GTF2A1L, STPG1, STT3B, STX18, STXBP6, STYX, SUMF2, SUN1, SUOX, SUSD1, SUSD4, SYBU, SYNCRIP, SYNDIG1, SYNE1, SYNPR, SYT15, SYT4, SYT7, TACC2, TACO1, TAF4B, TAFA5, TARBP1, TBC1D15, TBC1D17, TCEAL6, TCERG1L, TCTN2, TDG, TDRKH, TEKT1, TENM3, TET2, TFAP4, TFDP2, TGFB2, TGFB3, THEMIS2, THRB, THSD4, TIAM1, TIGD3, TKT, TLE3, TM6SF1, TMC2, TMEFF2, TMEM131L, TMEM132D, TMEM158, TMEM164, TMEM200C, TMEM215, TMEM231, TMEM250, TMEM255A, TMEM64, TMEM74B, TMT1A, TNFSF12, TOE1, TOX3, TP53I11, TP53I13, TPD52, TPD52L2, TPGS2, TPM1, TPM2, TPPP, TPPP3, TPX2, TRAK1, TRAPPC9, TRDMT1, TRIM66, TRIM9, TRMT9B, TRPM3, TRPS1, TSC22D4, TSHZ3, TSPAN14, TSPAN2, TSTD1, TSTD2, TTLL2, TTLL5, TUNAR, TUSC1, TXNDC5, TYRP1, UBE2QL1, UBXN2B, UBXN6, UCHL1, UHRF1, UNC13A, UNC5C, UNC5D, USP14, USP28, USP6NL, UST, UTP3, VARS1, VGLL4, VWA3A, VXN, WASF1, WASF3, WDR53, WDR89, WHRN, WIF1, WIPI2, WNT16, WSCD2, XRCC2, XYLT1, YBX2, YPEL1, YPEL3, YPEL4, ZBTB20, ZBTB34, ZBTB49, ZBTB8B, ZC2HC1C, ZC3H4, ZCCHC10, ZCRB1, ZDHHC21, ZDHHC22, ZFP90, ZFPM2, ZFTRAF1, ZFYVE21, ZHX2, ZIC1, ZIM2, ZMPSTE24, ZNF23, ZNF26, ZNF300, ZNF394, ZNF439, ZNF449, ZNF511, ZNF558, ZNF608, ZNF704, ZNF804A, ZNF808, ZSCAN2, ZSWIM5
Column: NIHMS976894-supplement-Supp_tables.xlsx-S3-Symbol
Caption: to 17 smoking-unexposed prenatal samples (Table 1, for further details see Results S1 and **Supplemental Table S1**)

Genes (1130): ABCF2, ABCG4, ABCG8, ACAP3, ACAT2, ACHE, ACLY, ACSF3, ACTB, ACTN2, ACVR1C, ADAM22, ADAMTS16, ADAMTS3, ADAMTSL1, ADCY2, ADCY8, ADCYAP1R1, ADGRL3, AFDN, AFF1, AFF2, AFG2B, AGAP1, AGRN, AHR, AJAP1, AK4, AKAIN1, AKAP17A, AKAP7, AKNAD1, AKT2, AKT3, ALDH1A2, ALDOC, AMBRA1, AMOT, ANKIB1, ANKRD30B, ANKRD36C, ANO3, ANXA6, AP1G2, AP4M1, APBA3, APC, AQP4, ARAP1, ARFGEF3, ARHGAP11A, ARHGAP12, ARHGAP21, ARHGAP24, ARHGAP6, ARHGDIB, ARHGEF1, ARHGEF10L, ARHGEF4, ARHGEF6, ARID5B, ARL16, ARL6IP4, ARMC3, ARMC5, ARPC5L, ARPP21, ARRDC1, ART3, ASF1A, ASIC2, ASPM, ASS1, ASTN2, ATAD1, ATAD2, ATG7, ATOSA, ATP10B, ATP10D, ATP6V1G2, ATXN2L, AURKA, AURKB, AUTS2, AZIN2, B3GALT1, B3GALT5, B4GALNT3, BAIAP3, BANP, BBOX1, BCL2L11, BEND5, BICDL1, BIRC5, BLM, BLTP2, BMF, BMP2, BORCS5, BPTF, BRCA1, BRINP3, BTF3L4, C11orf87, C11orf97, C12orf43, C14orf132, C1QL3, C1orf115, C2CD5, C2orf15, C4A, C6orf52, CA10, CABLES2, CACNA1C, CACNA1G, CACNA1I, CACNA2D1, CACNA2D2, CACNA2D3, CALCRL, CALY, CAMK1, CAMK2B, CAMK2N2, CARD10, CARD16, CARMIL3, CATSPERG, CBLN2, CBLN4, CBS, CBX3, CCDC122, CCDC137, CCDC138, CCDC144A, CCDC191, CCDC28A, CCDC28B, CCDC74A, CCDC78, CCDC82, CCDC85A, CCDC93, CCER2, CCK, CCKBR, CCNA1, CCNA2, CCNB1, CCS, CCT6A, CD247, CDCA3, CDCA5, CDCA7L, CDH10, CDH23, CDH8, CDHR3, CDK19, CDK5R2, CDK6, CDKN2C, CDYL2, CEBPB, CECR2, CELF6, CEND1, CENPC, CEP126, CEP85L, CEP95, CERK, CERS6, CFAP157, CFAP221, CFAP52, CFAP74, CFAP99, CHD5, CHMP1B, CHRD, CHRM3, CHRNA2, CHST8, CHSY3, CIAO2A, CIITA, CIMAP3, CIT, CLASP1, CLSPN, CLU, CLVS1, CNGB1, CNKSR3, CNR1, CNTN1, CNTN3, CNTN4, CNTNAP2, CNTNAP5, COBL, COL11A1, COL25A1, COL9A3, COMMD2, COQ2, CORO1C, CORO2A, CPNE6, CPNE9, CPT1A, CRH, CRHR1, CSDC2, CSMD1, CSMD3, CSTF2T, CTC1, CTNNBL1, CTSV, CTTNBP2, CUEDC2, CUL7, CUTA, CUX2, CX3CL1, CXXC4, CYP26B1, CYP27A1, CYREN, CYTH1, DAAM1, DAP, DAPK2, DAW1, DBN1, DDX21, DENND5B, DEXI, DGKA, DGKE, DGKG, DHRS3, DHRSX, DHX36, DIPK1B, DIRAS3, DIS3L, DISC1, DLC1, DLG2, DLGAP2, DLGAP5, DNAAF1, DNAH10, DNAH11, DNAH14, DNAH9, DNAJC12, DNAJC4, DNM2, DNMT1, DOCK10, DOCK9, DOK6, DPF2, DPF3, DPP10, DPYSL4, DRD1, DRG2, DRP2, DSTN, DUSP10, DUT, DYNC2I1, DYNLRB1, DYNLT5, DZIP1, E2F1, EAF2, ECE2, ECEL1, ECHDC2, ECT2, EEF2KMT, EFHC1, EFNA5, EGR3, EHBP1L1, EIF1B, EIF4E3, ELAPOR2, ELFN1, ELL2, ELMO1, EML6, ENTPD4, ENTREP2, EPB41L2, EPB41L4A, EPB41L4B, EPC1, EPC2, EPHA3, EPHA4, EPHA8, EPHB1, ERCC2, ERICH1, ERICH3, ERO1B, ESRRG, ESS2, ESYT2, ETV1, ETV5, ETV6, EXOC7, EYA4, EZH2, F11R, FADS3, FAHD1, FAIM2, FAM111A, FAM135B, FAM13A, FAM161B, FAM227A, FAM3A, FAM43A, FAM53B, FAM78B, FANCI, FANK1, FBXO27, FBXO28, FBXO32, FBXO46, FDFT1, FEN1, FGD3, FGF12, FGF14, FGF5, FHAD1, FIGN, FIMP1, FLRT3, FLYWCH2, FOSL2, FOXJ1, FOXM1, FOXP2, FOXP4, FRAT1, FRMD5, FRMPD4, FRY, FRYL, FSIP1, FSIP2, FSTL5, FTSJ1, GAB1, GABBR1, GABRA2, GABRA3, GABRA4, GABRA5, GABRB1, GABRB2, GABRB3, GABRE, GABRG3, GADD45G, GADL1, GALNS, GALNT12, GALNT13, GALNT2, GALNT7, GARNL3, GCNA, GGA1, GLB1L2, GLIS3, GLT8D2, GMNN, GNAO1, GNAZ, GNG12, GNG4, GNPAT, GNPDA1, GOLT1A, GPR137C, GPR158, GPR162, GPR176, GPRIN2, GPSM2, GRAMD1B, GREM2, GRHL1, GRHL3, GRIA1, GRIA3, GRIA4, GRIN2A, GRM1, GRM5, GRM7, GSG1L, GTF2F2, GTF2H1, GUCY1A1, GUCY1B1, H2AX, HACD3, HAPLN1, HAS3, HAUS8, HDX, HEPACAM, HEPN1, HERC3, HERC5, HES5, HEY1, HIF1A, HIVEP2, HKDC1, HMBS, HMG20B, HMGB2, HMGCS1, HMGXB3, HMOX2, HS3ST1, HSD17B11, HSPA2, HSPB8, HTR1A, HTR2A, HTR2C, HTR6, HUWE1, IDH1, IDI1, IFIT3, IFT43, IGFBP6, IGSF1, IL13RA2, IL1RAPL2, IMMP2L, INCENP, IRAK3, IRF2BP1, IRS2, ISYNA1, ITGA3, ITGB3, ITGB8, ITGBL1, ITM2A, ITPR2, ITPRIP, JADE1, JAK1, JMJD1C, KALRN, KAZN, KBTBD12, KCNAB1, KCNC2, KCNC4, KCNF1, KCNG1, KCNIP1, KCNK1, KCNK9, KCNMA1, KCNN2, KCNN3, KCNQ5, KCNV1, KCTD16, KCTD9, KDM3A, KIAA0319, KIAA1755, KIDINS220, KIF15, KIF17, KIF22, KIRREL1, KLF12, KLF5, KLF9, KLHL17, KLHL29, KLHL4, KLHL5, KRT31, KSR2, L3MBTL4, LAMA5, LARP1B, LCORL, LGALS8, LHFPL6, LHX6, LIMD1, LITAF, LMO3, LMO4, LMO7, LRFN5, LRIG1, LRP1B, LRRC4C, LRRC75B, LRRC9, LRRIQ1, LRRIQ3, LRRN3, LRRTM1, LSAMP, LSS, LYG1, MACROD2, MAF, MAN2A1, MAP2K5, MAP3K21, MAP3K5, MAP4, MAP7, MAPK10, MARCHF1, MARCHF7, MARCO, MARK1, MARK4, MASP1, MASP2, MAST4, MATCAP2, MB21D2, MBD5, MBNL1, MCM3AP, MED12L, MEGF6, MEIS1, MEIS2, MEPE, MESP1, METAP1, METRN, MGARP, MGAT5, MIA3, MICAL2, MICOS10, MICU1, MIER2, MINDY3, MKI67, MLF1, MLLT3, MME, MNT, MORN5, MPPED1, MPRIP, MPZL1, MRAP2, MROH6, MROH8, MRPS31, MSMO1, MSRA, MSTN, MTARC2, MTCH2, MTCL1, MTRFR, MUC1, MXD3, MYBL1, MYLIP, MYO16, MYO5B, MYRIP, MYT1, N4BP2L1, NAA15, NAA30, NAALAD2, NANOS3, NAPEPLD, NAPRT, NAPSA, NAV3, NBEAL1, NCOA1, NCOR2, NDP, NDRG3, NDST3, NDUFA10, NDUFA9, NEBL, NECAB1, NECAB2, NEGR1, NEK10, NEK11, NEMP2, NETO1, NEURL1, NEURL4, NEUROD6, NFE2L2, NFIX, NFYA, NHLH2, NHSL1, NKAIN2, NLGN1, NLGN4X, NMD3, NMU, NOMO1, NOS1AP, NOVA1, NPAS3, NPIPA7, NPM2, NPNT, NPR3, NPY1R, NPY2R, NR2F2, NR4A3, NRCAM, NRG1, NRIP3, NRM, NRXN1, NSD3, NSDHL, NTNG2, NTRK2, NTRK3, NUB1, NUDT19, NUDT22, NUMA1, NUP93, NUSAP1, NXF1, OLFM3, OPCML, OSBPL10, OSBPL1A, OSTC, OSTN, OTOF, OXLD1, OXR1, PABPC1L2B, PACRG, PACS2, PAK4, PAM, PANK1, PAPPA2, PAXBP1, PCCA, PCDH10, PCDH11X, PCDH11Y, PCDH17, PCDH8, PCDH9, PCDHGB2, PCED1A, PCSK2, PDE1A, PDE2A, PDE3A, PDE8B, PDIA5, PDK2, PDS5A, PDZD8, PDZRN4, PEG3, PENK, PET100, PGBD5, PHAF1, PHF14, PHF20L1, PHF24, PHYHIP, PID1, PIGBOS1, PIGF, PIK3CB, PIK3R1, PIM2, PIMREG, PIN4, PITPNC1, PJA2, PKD2, PKNOX2, PLA2G4C, PLCB4, PLCE1, PLCH2, PLCXD3, PLD1, PLEKHA7, PLEKHG1, PLK1, PLK2, PLPP7, PLPPR4, PLPPR5, PLXDC2, PLXNA1, PLXNA4, PLXNB1, PNKD, PNPLA4, POLA1, POLL, POLQ, POM121, POMGNT1, POPDC3, POU2F2, POU3F1, POU3F2, PPAT, PPEF1, PPFIA4, PPFIBP1, PPP1R14C, PPP4R4, PRAP1, PRB2, PRC1, PRIM1, PRKAB2, PRKAR1B, PRKCE, PRMT8, PRPF31, PRPF40A, PRPS2, PRSS12, PRTG, PSD2, PSMG4, PSTPIP2, PTCHD1, PTCHD4, PTDSS1, PTGDR2, PTGDS, PTGR2, PTH2R, PTK2B, PTK6, PTMS, PTPN2, PTPN5, PVRIG, PWWP3A, PYCR2, R3HDM1, RAB24, RAB27B, RAB39A, RABL2A, RACGAP1, RAP1B, RAP2B, RARS2, RASA4B, RASGRF1, RASGRP1, RASSF4, RAVER2, RBFOX3, RBM15, RBM24, RBM39, RBM5, RBM6, RBM7, RC3H1, RCAN1, RCAN3, REPS2, RER1, REXO1, RFC4, RFTN2, RGS1, RGS4, RGS8, RHCG, RHOBTB1, RHOF, RHOQ, RHPN1, RIMBP2, RIMS2, RMI1, RNASEL, RNF103, RNF138, RNF152, RNF182, RNF19A, RNF43, ROBO3, ROGDI, RORA, RPH3A, RPL30, RPP25, RPRM, RPSA, RRAS2, RRM1, RSPH1, RSPO3, RUNX1T1, RWDD3, RXFP1, RYR1, RYR2, SACK1D, SACS, SAMD5, SAPCD2, SASH1, SATB2, SBNO1, SC5D, SCD5, SCG2, SCN3A, SCPEP1, SCUBE3, SEMA3C, SEMA4G, SEMA7A, SEPHS2, SEPTIN6, SERPINI1, SETD5, SETD7, SF3B1, SFXN3, SGCB, SGCE, SGK3, SH2D5, SH3BP2, SH3GL2, SH3GL3, SH3RF1, SH3YL1, SHPRH, SHROOM2, SHROOM4, SINHCAF, SIPA1L1, SIPA1L2, SIVA1, SKIC2, SKIDA1, SLC12A5, SLC18A2, SLC22A15, SLC25A11, SLC25A18, SLC25A29, SLC25A39, SLC25A45, SLC26A9, SLC30A3, SLC35G1, SLC38A10, SLC40A1, SLC47A2, SLC5A2, SLC6A13, SLC6A15, SLC6A17, SLC6A20, SLC6A7, SLC8A1, SLC9A2, SLCO4C1, SLF1, SLIT2, SLIT3, SLITRK3, SLITRK5, SLK, SLN, SMARCA2, SMARCD3, SMC4, SMIM11, SMN2, SNAI2, SNAI3, SNCAIP, SNCB, SNRNP35, SNX10, SNX21, SORBS2, SORCS1, SORCS3, SORL1, SOX1, SOX4, SOX5, SP9, SPAG5, SPAG6, SPAG9, SPATA2, SPDL1, SPECC1, SPIDR, SPINT2, SPOCK2, SPOCK3, SPPL2B, SQLE, SRP14, SRSF10, SRSF7, SRSF9, SSBP2, ST18, ST3GAL5, ST3GAL6, STAG3, STARD10, STIM2, STK17B, STMN1, STON1, STON1-GTF2A1L, STPG1, STT3B, STX18, STXBP6, STYX, SUMF2, SUN1, SUOX, SUSD1, SUSD4, SYBU, SYNCRIP, SYNDIG1, SYNE1, SYNPR, SYT15, SYT4, SYT7, TACC2, TACO1, TAF4B, TAFA5, TARBP1, TBC1D15, TBC1D17, TCERG1L, TCTN2, TDG, TDRKH, TEKT1, TENM3, TET2, TFAP4, TFDP2, TGFB2, TGFB3, THEMIS2, THRB, THSD4, TIAM1, TIGD3, TKT, TLE3, TM6SF1, TMC2, TMEFF2, TMEM131L, TMEM132D, TMEM158, TMEM164, TMEM200C, TMEM215, TMEM231, TMEM250, TMEM255A, TMEM64, TMEM74B, TMT1A, TNFSF12, TOE1, TOX3, TP53I11, TP53I13, TPD52, TPD52L2, TPGS2, TPM1, TPM2, TPPP, TPPP3, TPX2, TRAK1, TRAPPC9, TRDMT1, TRIM52, TRIM66, TRIM9, TRMT9B, TRPM3, TRPS1, TSC22D4, TSHZ3, TSPAN14, TSPAN2, TSTD1, TSTD2, TTLL5, TUNAR, TUSC1, TXNDC5, TYRP1, UBE2QL1, UBXN2B, UBXN6, UCHL1, UNC13A, UNC5C, UNC5D, USP14, USP28, USP6NL, UST, UTP3, VARS1, VGLL4, VWA3A, VXN, WASF1, WASF3, WDR53, WDR89, WHRN, WIF1, WIPI2, WNT16, WSCD2, XRCC2, XYLT1, YBX2, YPEL1, YPEL3, YPEL4, ZBTB20, ZBTB34, ZBTB49, ZBTB8B, ZC2HC1C, ZC3H4, ZCCHC10, ZCRB1, ZDHHC21, ZDHHC22, ZFP90, ZFPM2, ZFTRAF1, ZFYVE21, ZHX2, ZIC1, ZIM2, ZMPSTE24, ZNF23, ZNF26, ZNF300, ZNF394, ZNF439, ZNF449, ZNF558, ZNF608, ZNF704, ZNF804A, ZNF808, ZSCAN2, ZSWIM5
Column: NIHMS976894-supplement-Supp_tables.xlsx-S3-EnsemblGeneID
Caption: to 17 smoking-unexposed prenatal samples (Table 1, for further details see Results S1 and **Supplemental Table S1**)

Genes (1135): ABCF2, ABCG4, ABCG8, ACAP3, ACAT2, ACHE, ACLY, ACSF3, ACTB, ACTN2, ACVR1C, ACYP2, ADAM22, ADAMTS16, ADAMTS3, ADAMTSL1, ADCY2, ADCY8, ADCYAP1R1, ADGRL3, AFDN, AFF1, AFF2, AFG2B, AGAP1, AGRN, AHR, AJAP1, AK4, AKAIN1, AKAP17A, AKAP7, AKNAD1, AKT2, AKT3, ALDH1A2, ALDOC, AMBRA1, AMOT, ANKIB1, ANKRD30B, ANKRD36C, ANO3, ANXA6, AP1G2, AP4M1, APBA3, APC, AQP4, ARAP1, ARFGEF3, ARHGAP11A, ARHGAP12, ARHGAP21, ARHGAP24, ARHGAP6, ARHGDIB, ARHGEF1, ARHGEF10L, ARHGEF4, ARHGEF6, ARID5B, ARL16, ARL6IP4, ARMC3, ARMC5, ARPC5L, ARPP21, ARRDC1, ART3, ASF1A, ASIC2, ASPM, ASS1, ASTN2, ATAD1, ATAD2, ATG7, ATOSA, ATP10B, ATP10D, ATP6V1E2, ATP6V1G2, ATXN2L, AURKA, AURKB, AUTS2, B3GALT1, B3GALT5, B4GALNT3, BAIAP3, BANP, BBOX1, BCL2L11, BEND5, BICDL1, BIRC5, BLM, BLTP2, BMF, BMP2, BORCS5, BPTF, BRCA1, BRINP3, BTF3L4, C11orf87, C11orf97, C12orf43, C14orf132, C1QL3, C1orf115, C2CD5, C4A, C6orf52, C8orf44-SGK3, CA10, CABLES2, CACNA1C, CACNA1G, CACNA1I, CACNA2D1, CACNA2D2, CACNA2D3, CALCRL, CALY, CAMK1, CAMK2B, CAMK2N2, CARD10, CARD16, CARMIL3, CATSPERG, CBLN2, CBLN4, CBS, CBX3, CCDC122, CCDC137, CCDC138, CCDC144A, CCDC191, CCDC28A, CCDC28B, CCDC74A, CCDC78, CCDC82, CCDC85A, CCDC93, CCER2, CCK, CCKBR, CCNA1, CCNA2, CCNB1, CCS, CCT6A, CD247, CDCA3, CDCA5, CDCA7L, CDH10, CDH23, CDH8, CDHR3, CDK19, CDK5R2, CDK6, CDKN2C, CDYL2, CEBPB, CECR2, CELF6, CEND1, CENPC, CEP126, CEP85L, CEP95, CERK, CERS6, CFAP157, CFAP52, CFAP74, CHD5, CHMP1B, CHN2, CHRD, CHRM3, CHRNA2, CHST8, CHSY3, CIAO2A, CIITA, CIMAP3, CIT, CLASP1, CLSPN, CLU, CLVS1, CNGB1, CNKSR3, CNR1, CNTN1, CNTN3, CNTN4, CNTNAP2, CNTNAP5, COBL, COL11A1, COL25A1, COL9A3, COMMD2, COQ2, CORO1A, CORO1C, CORO2A, CPNE6, CPNE9, CPT1A, CRH, CRHR1, CSDC2, CSMD1, CSMD3, CSTF2T, CTC1, CTNNBL1, CTSV, CTTNBP2, CUEDC2, CUL7, CUTA, CUX2, CWC25, CX3CL1, CXXC4, CYP26B1, CYP27A1, CYREN, CYTH1, DAAM1, DAP, DAPK2, DAW1, DBN1, DDX21, DENND5B, DEXI, DGKA, DGKE, DGKG, DHRS3, DHRSX, DHX36, DIPK1B, DIRAS3, DIS3L, DISC1, DLC1, DLG2, DLGAP2, DLGAP5, DNAAF1, DNAH10, DNAH11, DNAH14, DNAH9, DNAJC12, DNAJC4, DNM2, DNMT1, DOCK10, DOCK9, DOK6, DPF2, DPF3, DPP10, DPYSL4, DRD1, DRG2, DRP2, DSTN, DUSP10, DUT, DYNC2I1, DYNLRB1, DYNLT5, DZIP1, E2F1, EAF2, ECE2, ECEL1, ECHDC2, ECT2, EEF2KMT, EFHC1, EFNA5, EGR3, EHBP1L1, EIF1B, EIF2B5, EIF4E3, ELAPOR2, ELFN1, ELL2, ELMO1, EML6, ENTPD4, ENTREP2, EPB41L2, EPB41L4A, EPB41L4B, EPC1, EPC2, EPHA3, EPHA4, EPHA8, EPHB1, ERCC2, ERICH1, ERICH3, ERO1B, ESRRG, ESS2, ESYT2, ETV1, ETV5, ETV6, EXOC7, EYA4, EZH2, F11R, FADS3, FAHD1, FAIM2, FAM111A, FAM135B, FAM13A, FAM161B, FAM227A, FAM3A, FAM43A, FAM78B, FANCI, FANK1, FBXO27, FBXO28, FBXO32, FBXO46, FDFT1, FEN1, FGD3, FGF12, FGF14, FGF5, FHAD1, FIGN, FIMP1, FLRT3, FLYWCH2, FOSL2, FOXJ1, FOXM1, FOXP2, FOXP4, FRAT1, FRMD5, FRMPD4, FRY, FRYL, FSIP1, FSIP2, FSTL5, FTSJ1, GAB1, GABBR1, GABRA2, GABRA3, GABRA4, GABRA5, GABRB1, GABRB2, GABRB3, GABRE, GABRG3, GADD45G, GADL1, GALNS, GALNT12, GALNT13, GALNT2, GALNT7, GARNL3, GCNA, GGA1, GLB1L2, GLIS3, GLT8D2, GMNN, GNAO1, GNAZ, GNG12, GNG4, GNPAT, GNPDA1, GOLT1A, GPR137C, GPR158, GPR162, GPR176, GPRIN2, GPSM2, GRAMD1B, GREM2, GRHL1, GRHL3, GRIA1, GRIA3, GRIA4, GRIN2A, GRM1, GRM5, GRM7, GSG1L, GTF2F2, GTF2H1, GUCY1A1, GUCY1B1, H2AX, HACD3, HAPLN1, HAS3, HAUS8, HDX, HEPACAM, HEPN1, HERC3, HERC5, HES5, HEY1, HIF1A, HIVEP2, HKDC1, HMBS, HMG20B, HMGB2, HMGCS1, HMGXB3, HMOX2, HS3ST1, HSD17B11, HSPA2, HSPB8, HTR1A, HTR2A, HTR2C, HTR6, HUWE1, IDH1, IDI1, IFIT3, IFT43, IGFBP6, IGSF1, IL13RA2, IL1RAPL2, IMMP2L, INCENP, IRAK3, IRF2BP1, IRS2, ISYNA1, ITGA3, ITGB3, ITGB8, ITGBL1, ITM2A, ITPR2, ITPRIP, JADE1, JAK1, JMJD1C, KALRN, KAZN, KBTBD12, KCNAB1, KCNC2, KCNC4, KCNF1, KCNG1, KCNIP1, KCNK1, KCNK9, KCNMA1, KCNN2, KCNN3, KCNQ5, KCNV1, KCTD16, KCTD9, KDM3A, KIAA0319, KIAA1755, KIDINS220, KIF15, KIF17, KIF22, KIRREL1, KLF12, KLF5, KLF9, KLHL17, KLHL29, KLHL4, KLHL5, KRT31, KSR2, L3MBTL4, LAMA5, LARP1B, LCORL, LGALS8, LHFPL6, LHX6, LIMD1, LITAF, LMO3, LMO4, LMO7, LRFN5, LRIG1, LRP1B, LRRC4C, LRRC75B, LRRC9, LRRIQ1, LRRIQ3, LRRN3, LRRTM1, LSAMP, LSS, LYG1, MACROD2, MAF, MAN2A1, MAP2K5, MAP3K5, MAP4, MAP7, MAPK10, MARCO, MARK1, MARK4, MASP1, MASP2, MAST4, MATCAP2, MB21D2, MBD5, MBNL1, MCM3AP, MED12L, MEGF6, MEIS1, MEIS2, MEPE, MESP1, METAP1, METRN, MGARP, MGAT5, MIA3, MICAL2, MICOS10, MICU1, MIER2, MINDY3, MKI67, MLF1, MLLT3, MME, MNT, MORN5, MPPED1, MPRIP, MPZL1, MROH6, MROH8, MRPS31, MSMO1, MSRA, MSTN, MT-CO1, MT-CO2, MT-CO3, MT-ND1, MT-ND4, MT-ND5, MT-ND6, MTCH2, MTCL1, MTRFR, MUC1, MXD3, MYBL1, MYLIP, MYO16, MYO5B, MYRIP, MYT1, N4BP2L1, NAA15, NAA30, NAALAD2, NANOS3, NAPEPLD, NAPRT, NAPSA, NAV3, NBEAL1, NCOA1, NCOR2, NDP, NDRG3, NDST3, NDUFA10, NDUFA9, NEBL, NECAB1, NECAB2, NEGR1, NEK10, NEK11, NEMP2, NETO1, NEURL1, NEURL4, NEUROD6, NFE2L2, NFIX, NFYA, NHLH2, NHSL1, NIPA1, NKAIN2, NLGN1, NLGN4X, NMD3, NMU, NOMO1, NOS1AP, NOVA1, NPAS3, NPIPA7, NPM2, NPNT, NPR3, NPY1R, NPY2R, NR2F2, NR4A3, NRCAM, NRG1, NRIP3, NRM, NRXN1, NSD3, NSDHL, NSMF, NTNG2, NTRK2, NTRK3, NUB1, NUDT19, NUDT22, NUMA1, NUP93, NUSAP1, NXF1, OLFM3, OPCML, OSBPL10, OSBPL1A, OSTC, OSTN, OTOF, OXLD1, OXR1, PABPC1L2B, PACRG, PACS2, PAK4, PAM, PANK1, PAPPA2, PAXBP1, PCCA, PCDH10, PCDH11X, PCDH11Y, PCDH17, PCDH8, PCDH9, PCDHGB2, PCED1A, PCSK2, PDE1A, PDE2A, PDE3A, PDE8B, PDIA5, PDK2, PDS5A, PDZD8, PDZRN4, PEG3, PENK, PET100, PGBD5, PHAF1, PHF14, PHF20L1, PHYHIP, PID1, PIGF, PIK3CB, PIK3R1, PIM2, PIMREG, PIN4, PITPNC1, PJA2, PKD2, PKNOX2, PLA2G4C, PLCB4, PLCE1, PLCH2, PLCXD3, PLD1, PLEKHA7, PLEKHG1, PLK1, PLK2, PLPP7, PLXDC2, PLXNA1, PLXNA4, PLXNB1, PNKD, PNPLA4, POLA1, POLL, POLQ, POM121, POMGNT1, POPDC3, POU2F2, POU3F1, POU3F2, PPAT, PPEF1, PPFIA4, PPFIBP1, PPP1R14C, PPP4R4, PRB2, PRC1, PRIM1, PRKAB2, PRKAR1B, PRKCE, PRMT8, PRPF31, PRPF40A, PRPS2, PRSS12, PRTG, PSD2, PSMF1, PSMG4, PSTPIP2, PTCHD1, PTCHD4, PTDSS1, PTGDR2, PTGDS, PTGR2, PTH2R, PTK2B, PTK6, PTMS, PTPN2, PTPN5, PVRIG, PYCR2, R3HDM1, RAB24, RAB27B, RAB39A, RABL2A, RACGAP1, RAP1B, RAP2B, RARS2, RASA4B, RASGRF1, RASGRP1, RASSF4, RAVER2, RBFOX3, RBM15, RBM24, RBM39, RBM5, RBM6, RBM7, RC3H1, RCAN1, RCAN3, REPS2, RER1, REXO1, RFTN2, RGS1, RGS4, RGS8, RHCG, RHOBTB1, RHOF, RHOQ, RHPN1, RIMBP2, RIMS2, RMI1, RNASEL, RNF103, RNF13, RNF138, RNF152, RNF182, RNF19A, RNF43, ROBO3, ROGDI, RORA, RPH3A, RPL30, RPP25, RPRM, RPSA, RRAS2, RRM1, RSPH1, RSPO3, RUNX1T1, RWDD3, RXFP1, RYR1, RYR2, SACK1D, SACS, SAMD5, SAPCD2, SASH1, SATB2, SBNO1, SC5D, SCD5, SCG2, SCN3A, SCPEP1, SCUBE3, SDC1, SEMA3C, SEMA4G, SEMA7A, SEPHS2, SERPINI1, SETD5, SETD7, SF3B1, SFXN3, SGCB, SGCE, SGK3, SH2D5, SH3BP2, SH3GL2, SH3GL3, SH3RF1, SH3YL1, SHPRH, SHROOM2, SHROOM4, SINHCAF, SIPA1L1, SIPA1L2, SIVA1, SKIC2, SKIDA1, SLC12A5, SLC18A2, SLC22A15, SLC25A11, SLC25A18, SLC25A29, SLC25A39, SLC25A45, SLC26A9, SLC30A3, SLC35G1, SLC38A10, SLC40A1, SLC47A2, SLC5A2, SLC6A13, SLC6A15, SLC6A17, SLC6A20, SLC6A7, SLC8A1, SLC9A2, SLCO4C1, SLF1, SLIT2, SLIT3, SLITRK3, SLITRK5, SLK, SLN, SMARCA2, SMARCD3, SMC4, SMIM11, SMN2, SNAI2, SNAI3, SNCAIP, SNCB, SNRNP35, SNX10, SNX21, SORBS2, SORCS1, SORCS3, SORL1, SOX1, SOX4, SOX5, SP9, SPAG5, SPAG6, SPAG9, SPATA2, SPDL1, SPECC1, SPIDR, SPINT2, SPOCK2, SPOCK3, SPON1, SPPL2B, SQLE, SRP14, SRSF10, SRSF7, SRSF9, SSBP2, ST18, ST3GAL5, ST3GAL6, STAG3, STARD10, STIM2, STK17B, STMN1, STON1, STON1-GTF2A1L, STPG1, STT3B, STX18, STXBP6, STYX, SUMF2, SUN1, SUOX, SUSD1, SUSD4, SYBU, SYNCRIP, SYNDIG1, SYNE1, SYNPR, SYT15, SYT4, SYT7, TACC2, TACO1, TAF4B, TAFA5, TARBP1, TBC1D15, TBC1D17, TCEAL6, TCERG1L, TCTN2, TDG, TDRKH, TEKT1, TENM3, TET2, TFAP4, TFDP2, TGFB2, TGFB3, THEMIS2, THRB, THSD4, TIAM1, TIGD3, TKT, TLE3, TM6SF1, TMC2, TMEFF2, TMEM131L, TMEM132D, TMEM158, TMEM164, TMEM200C, TMEM215, TMEM231, TMEM250, TMEM255A, TMEM64, TMEM74B, TMT1A, TNFSF12, TOE1, TOX3, TP53I11, TP53I13, TPD52, TPD52L2, TPGS2, TPM1, TPM2, TPPP, TPPP3, TPX2, TRAK1, TRAPPC9, TRDMT1, TRIM66, TRIM9, TRMT9B, TRPM3, TRPS1, TSC22D4, TSHZ3, TSPAN14, TSPAN2, TSTD1, TSTD2, TTLL2, TTLL5, TUNAR, TUSC1, TXNDC5, TYRP1, UBE2QL1, UBXN2B, UBXN6, UCHL1, UHRF1, UNC13A, UNC5C, UNC5D, USP14, USP28, USP6NL, UST, UTP3, VARS1, VGLL4, VWA3A, VXN, WASF1, WASF3, WDR53, WDR89, WHRN, WIF1, WIPI2, WNT16, WSCD2, XRCC2, XYLT1, YBX2, YPEL1, YPEL3, YPEL4, ZBTB20, ZBTB34, ZBTB49, ZBTB8B, ZC2HC1C, ZC3H4, ZCCHC10, ZCRB1, ZDHHC21, ZDHHC22, ZFP90, ZFPM2, ZFTRAF1, ZFYVE21, ZHX2, ZIC1, ZIM2, ZMPSTE24, ZNF23, ZNF26, ZNF300, ZNF394, ZNF439, ZNF449, ZNF511, ZNF558, ZNF608, ZNF704, ZNF804A, ZNF808, ZSCAN2, ZSWIM5
Column: NIHMS976894-supplement-Supp_tables.xlsx-S6-Gene_Symbol
Caption: to 17 smoking-unexposed prenatal samples (Table 1, for further details see Results S1 and **Supplemental Table S1**)

Paper: PMC6438764 (part 1 of 2)
